Paper: PMC7067863 (part 2 of 5)
Source: Rummagene, which extracts columns of genes from supplementary tables. Genes are given as human symbols even where the study used another organism, and not in the table's order.

Column: 41467_2020_15126_MOESM7_ESM.xlsx-GF_vs_CONV-Unnamed_72
Caption: enriched, as well as posttranslational modifications important for epithelial integrity. (Fig. 3a–c, Supplementary Data **4**)  Supplementary Data 4
Genes (7): SNRK, SAA1, ZBP1, THBS1, PKLR, DDRGK1, SLC30A10

Column: 41467_2020_15126_MOESM7_ESM.xlsx-GF_vs_CONV-Unnamed_73
Caption: enriched, as well as posttranslational modifications important for epithelial integrity. (Fig. 3a–c, Supplementary Data **4**)  Supplementary Data 4
Genes (7): SCD, POSTN, CYP2J2, TNFRSF13C, SLC35D1, DDX60, STARD10

Column: 41467_2020_15126_MOESM7_ESM.xlsx-GF_vs_CONV-Unnamed_74
Caption: enriched, as well as posttranslational modifications important for epithelial integrity. (Fig. 3a–c, Supplementary Data **4**)  Supplementary Data 4
Genes (7): PTPRF, TNFSF10, SLC10A2, SLC39A4, DHX58, CYP3A7, TAP1

Column: 41467_2020_15126_MOESM7_ESM.xlsx-GF_vs_CONV-Unnamed_75
Caption: enriched, as well as posttranslational modifications important for epithelial integrity. (Fig. 3a–c, Supplementary Data **4**)  Supplementary Data 4
Genes (7): CYP4F12, DIO1, SLC39A5, REG3A, TNK2, SLC20A1, THBS1

Column: 41467_2020_15126_MOESM7_ESM.xlsx-GF_vs_CONV-Unnamed_76
Caption: enriched, as well as posttranslational modifications important for epithelial integrity. (Fig. 3a–c, Supplementary Data **4**)  Supplementary Data 4
Genes (6): SLC9A3, THRSP, TPI1, SAA1, SLC22A4, DMBT1

Column: 41467_2020_15126_MOESM7_ESM.xlsx-GF_vs_CONV-Unnamed_77
Caption: enriched, as well as posttranslational modifications important for epithelial integrity. (Fig. 3a–c, Supplementary Data **4**)  Supplementary Data 4
Genes (6): SNRK, DNASE2, ZBP1, DDRGK1, SLC30A10, TNFSF10

Column: 41467_2020_15126_MOESM7_ESM.xlsx-GF_vs_CONV-Unnamed_78
Caption: enriched, as well as posttranslational modifications important for epithelial integrity. (Fig. 3a–c, Supplementary Data **4**)  Supplementary Data 4
Genes (6): DNLZ, DDX60, SLC35D1, SPTSSB, SCD, TRPV6

Column: 41467_2020_15126_MOESM7_ESM.xlsx-GF_vs_CONV-Unnamed_79
Caption: enriched, as well as posttranslational modifications important for epithelial integrity. (Fig. 3a–c, Supplementary Data **4**)  Supplementary Data 4
Genes (6): SLC9A3, SKIL, STARD10, DTX3L, VLDLR, DHX58

Column: 41467_2020_15126_MOESM7_ESM.xlsx-GF_vs_CONV-Unnamed_80
Caption: enriched, as well as posttranslational modifications important for epithelial integrity. (Fig. 3a–c, Supplementary Data **4**)  Supplementary Data 4
Genes (5): SLC16A1, TFCP2L1, SMDT1, DIO1, DUOXA1

Column: 41467_2020_15126_MOESM7_ESM.xlsx-GF_vs_CONV-Unnamed_81
Caption: enriched, as well as posttranslational modifications important for epithelial integrity. (Fig. 3a–c, Supplementary Data **4**)  Supplementary Data 4
Genes (5): DMBT1, STAT2, SLC17A5, DUOXA2, THBS1

Column: 41467_2020_15126_MOESM7_ESM.xlsx-GF_vs_CONV-Unnamed_82
Caption: enriched, as well as posttranslational modifications important for epithelial integrity. (Fig. 3a–c, Supplementary Data **4**)  Supplementary Data 4
Genes (5): THRSP, TAP1, DNASE2, SLC1A1, DUSP23

Column: 41467_2020_15126_MOESM7_ESM.xlsx-GF_vs_CONV-Unnamed_83
Caption: enriched, as well as posttranslational modifications important for epithelial integrity. (Fig. 3a–c, Supplementary Data **4**)  Supplementary Data 4
Genes (5): DNLZ, TFCP2L1, DUSP3, SLC20A1, TNFSF10

Column: 41467_2020_15126_MOESM7_ESM.xlsx-GF_vs_CONV-Unnamed_85
Caption: enriched, as well as posttranslational modifications important for epithelial integrity. (Fig. 3a–c, Supplementary Data **4**)  Supplementary Data 4
Genes (5): SNRK, TMEM192, EDN1, VLDLR, DTX3L

Column: 41467_2020_15126_MOESM7_ESM.xlsx-GF_vs_Am-Unnamed_2
Caption: enriched, as well as posttranslational modifications important for epithelial integrity. (Fig. 3a–c, Supplementary Data **4**)  Supplementary Data 4
Genes (13): AFF4, IL1RN, ABT1, ACTN4, ABCA12, ADAM10, AHNAK, ACIN1, ACOT9, AEBP1, ATP2B4, GSK3B, AAK1

Column: 41467_2020_15126_MOESM7_ESM.xlsx-GF_vs_Am-Unnamed_3
Caption: enriched, as well as posttranslational modifications important for epithelial integrity. (Fig. 3a–c, Supplementary Data **4**)  Supplementary Data 4
Genes (17): ADAM10, ACTN4, ABCA12, ACIN1, CDC73, HIF1A, AFDN, TNXB, AKAP13, APOB, SCD, TLR2, APC, SYTL2, IFNGR1, ARF3, AHNAK

Column: 41467_2020_15126_MOESM7_ESM.xlsx-GF_vs_Am-Unnamed_4
Caption: enriched, as well as posttranslational modifications important for epithelial integrity. (Fig. 3a–c, Supplementary Data **4**)  Supplementary Data 4
Genes (18): APC, CWC15, ANO1, CDK5RAP1, EPHB3, ANGEL2, B3GALT2, AFDN, IL1RN, AEBP1, ARID5B, BMPR2, ACTN4, ARRDC4, IRS2, ADAM10, AKAP11, ABCD4

Column: 41467_2020_15126_MOESM7_ESM.xlsx-GF_vs_Am-Unnamed_5
Caption: enriched, as well as posttranslational modifications important for epithelial integrity. (Fig. 3a–c, Supplementary Data **4**)  Supplementary Data 4
Genes (19): CHGA, EPHB3, FLT3LG, ARID5B, ABT1, CDK5RAP1, SMAD7, MALRD1, APOB, ADAM10, ANKLE2, ATF7IP, CD72, AHNAK, AKAP13, APC, AFDN, DHX8, CEBPD

Column: 41467_2020_15126_MOESM7_ESM.xlsx-GF_vs_Am-Unnamed_6
Caption: enriched, as well as posttranslational modifications important for epithelial integrity. (Fig. 3a–c, Supplementary Data **4**)  Supplementary Data 4
Genes (23): CSPG4, ACIN1, ARRDC4, CBLC, CCM2, AKT1S1, FGFR2, DYNLT1, AFF4, ATF7IP, ANO1, CYP2J2, AKAP13, ERCC3, AHNAK, TIMP3, CDS2, AKAP11, ATF3, CLCN3, BCL9, ITGA1, MED13

Column: 41467_2020_15126_MOESM7_ESM.xlsx-GF_vs_Am-Unnamed_7
Caption: enriched, as well as posttranslational modifications important for epithelial integrity. (Fig. 3a–c, Supplementary Data **4**)  Supplementary Data 4
Genes (19): FLT3LG, AKAP13, ERP29, EIF6, CBLC, APOB, ANKLE2, ACOT9, CCT7, BMPR2, AKT1S1, NCOR1, CTH, CHGA, CDC73, DMBT1, TLR2, APC, IVNS1ABP

Column: 41467_2020_15126_MOESM7_ESM.xlsx-GF_vs_Am-Unnamed_8
Caption: enriched, as well as posttranslational modifications important for epithelial integrity. (Fig. 3a–c, Supplementary Data **4**)  Supplementary Data 4
Genes (22): EDN3, FBXW7, MET, CBLC, AQP8, EPHB3, CCNI, ARFGEF1, ARID5B, ATF3, APC, PABPN1, ANKLE2, CHFR, ANO1, CYP2J2, NR5A2, ANKRD40, GSK3B, ACTN4, CLCN3, CCT7

Column: 41467_2020_15126_MOESM7_ESM.xlsx-GF_vs_Am-Unnamed_9
Caption: enriched, as well as posttranslational modifications important for epithelial integrity. (Fig. 3a–c, Supplementary Data **4**)  Supplementary Data 4
Genes (23): FGFR2, ARPC2, CDK5RAP1, APOB, HOOK2, ARFGEF1, BMPR2, PLSCR1, ADAM10, CDC73, PIGR, PCF11, ARF3, ERO1B, FLOT1, CSPG4, APC, HIF1A, CHFR, ARID5B, FLT3LG, ANO1, CD72

Column: 41467_2020_15126_MOESM7_ESM.xlsx-GF_vs_Am-Unnamed_10
Caption: enriched, as well as posttranslational modifications important for epithelial integrity. (Fig. 3a–c, Supplementary Data **4**)  Supplementary Data 4
Genes (24): CSPG4, AQP8, RBP1, PKD1, ATF3, APC, HSPA9, FLT3LG, ARID2, CEBPD, BTBD7, APOB, FBXW7, FGFR2, CTH, AEBP1, ARPC2, IDUA, CDC73, CDKN2B, ARRDC4, PNN, CCM2, HIF1A

Column: 41467_2020_15126_MOESM7_ESM.xlsx-GF_vs_Am-Unnamed_11
Caption: enriched, as well as posttranslational modifications important for epithelial integrity. (Fig. 3a–c, Supplementary Data **4**)  Supplementary Data 4
Genes (22): ATF3, GSK3B, ARFGEF1, IFNGR1, CCM2, FBXW7, PLEKHA7, CCDC66, SCD, CDKN2B, MYO5B, AFDN, AQP8, PQBP1, ARHGAP42, FLOT1, AFF4, APOL6, CEBPD, ARID5B, CYP2J2, CLTB

Column: 41467_2020_15126_MOESM7_ESM.xlsx-GF_vs_Am-Unnamed_12
Caption: enriched, as well as posttranslational modifications important for epithelial integrity. (Fig. 3a–c, Supplementary Data **4**)  Supplementary Data 4
Genes (22): PIGR, FLOT1, PRPF38A, ARID2, AFF4, DYRK2, HIF1A, STARD10, CCDC66, ARHGEF16, ATF3, ATP11A, CHFR, AHNAK, CDC73, PNN, DCBLD1, CDK5RAP1, IL1RN, ARFGEF1, BMPR2, GSK3B

Column: 41467_2020_15126_MOESM7_ESM.xlsx-GF_vs_Am-Unnamed_13
Caption: enriched, as well as posttranslational modifications important for epithelial integrity. (Fig. 3a–c, Supplementary Data **4**)  Supplementary Data 4
Genes (25): CDS2, AKAP11, GSK3B, RBM5, COL6A3, AHNAK, ATP2B4, IDO1, CEP350, PKD1, CHGA, IDUA, USF1, ARID5B, DDX10, ERO1B, CCDC66, KMT2E, PPP2CA, CCM2, IL1RN, ARID2, LRIG3, ATF7IP, ASCC3

Column: 41467_2020_15126_MOESM7_ESM.xlsx-GF_vs_Am-Unnamed_14
Caption: enriched, as well as posttranslational modifications important for epithelial integrity. (Fig. 3a–c, Supplementary Data **4**)  Supplementary Data 4
Genes (25): KCTD6, IL1RN, CLCN3, RP9, IRS2, AKAP13, RAB27A, DMBT1, CHGA, AKAP11, CEBPD, RAB12, CEP350, ZBTB20, ATF3, CTDSP2, PBX1, CDK5RAP1, ARID5B, FGFR2, IFNGR1, ASCC3, ATP2B4, CTH, LPP

Column: 41467_2020_15126_MOESM7_ESM.xlsx-GF_vs_Am-Unnamed_15
Caption: enriched, as well as posttranslational modifications important for epithelial integrity. (Fig. 3a–c, Supplementary Data **4**)  Supplementary Data 4
Genes (23): CLCN3, KCTD6, LRIG3, BMP3, EDN3, MET, AKAP13, BCL9, RAB13, CHGA, CTR9, IL1RN, BMPR2, ATF3, LNPEP, GCNT2, DSG2, SCD, AKT1S1, ARPC2, RPS14, CYP2J2, SATB2

Column: 41467_2020_15126_MOESM7_ESM.xlsx-GF_vs_Am-Unnamed_16
Caption: enriched, as well as posttranslational modifications important for epithelial integrity. (Fig. 3a–c, Supplementary Data **4**)  Supplementary Data 4
Genes (25): TNXB, RUFY1, DYRK2, CLCN3, BMP3, LNPEP, ATF3, ATP11A, MALRD1, EIF4G2, NCOR1, AKT1S1, DCHS1, SMAD7, PBX1, GRB10, ATP2B4, ITGA1, CCDC6, LNX1, ANGEL2, EIF3A, BMPR2, SNRNP70, CPEB4

Column: 41467_2020_15126_MOESM7_ESM.xlsx-GF_vs_Am-Unnamed_17
Caption: enriched, as well as posttranslational modifications important for epithelial integrity. (Fig. 3a–c, Supplementary Data **4**)  Supplementary Data 4
Genes (25): COX19, LNX1, DSG2, CPEB4, ANKLE2, EIF6, BMPR2, CCNL2, EPHB3, SSB, ANGEL2, BCHE, PPP2CA, SATB2, ERCC3, BBX, CTR9, MAP3K14, EBP, CCDC6, ATP2B4, GSK3B, NFAT5, SYTL2, SHROOM3

Column: 41467_2020_15126_MOESM7_ESM.xlsx-GF_vs_Am-Unnamed_18
Caption: enriched, as well as posttranslational modifications important for epithelial integrity. (Fig. 3a–c, Supplementary Data **4**)  Supplementary Data 4
Genes (21): TARDBP, MET, EIF4G2, BCHE, ANKLE2, DYNLT1, CCNL2, NSD1, HIF1A, PPP2CA, ANKRD40, CDC73, FBXW7, CTH, TIMP3, BMPR2, SLC2A1, FGFR2, MED13, RNF43, ERP29

Column: 41467_2020_15126_MOESM7_ESM.xlsx-GF_vs_Am-Unnamed_19
Caption: enriched, as well as posttranslational modifications important for epithelial integrity. (Fig. 3a–c, Supplementary Data **4**)  Supplementary Data 4
Genes (23): CD72, DYNLT1, IDUA, CCT7, SEC16A, CDKN2B, FBXW7, TXNL4A, REV3L, FLT3LG, FGFR2, EFNA3, MMP28, RNF43, CCDC6, MET, FNIP1, BTBD7, ANKRD40, EIF6, CYP2J2, ANO1, TLR2

Column: 41467_2020_15126_MOESM7_ESM.xlsx-GF_vs_Am-Unnamed_20
Caption: enriched, as well as posttranslational modifications important for epithelial integrity. (Fig. 3a–c, Supplementary Data **4**)  Supplementary Data 4
Genes (20): CEBPD, RNF43, EIF4G2, SMAD7, FGFR2, CCNI, ANO1, FBXW7, TXNL4B, APC, GSK3B, CD72, IL1RN, TNXB, NCOR1, GATAD1, CDC73, EFNA3, SEC16A, FLT3LG

Column: 41467_2020_15126_MOESM7_ESM.xlsx-GF_vs_Am-Unnamed_21
Caption: enriched, as well as posttranslational modifications important for epithelial integrity. (Fig. 3a–c, Supplementary Data **4**)  Supplementary Data 4
Genes (23): CTDSP2, CDC37L1, IRS2, CDKN2B, CCNL2, EPHB3, DYNLT1, RPS14, ST14, EIF6, HIF1A, EIF4G2, APOB, MYLK, CD72, FLOT1, GSK3B, U2SURP, GRB10, SHROOM3, NR5A2, APC, FGFR2

Column: 41467_2020_15126_MOESM7_ESM.xlsx-GF_vs_Am-Unnamed_22
Caption: enriched, as well as posttranslational modifications important for epithelial integrity. (Fig. 3a–c, Supplementary Data **4**)  Supplementary Data 4
Genes (21): APOB, CEBPD, FLNB, FARP2, EPHB3, EIF6, APOL6, ITGA1, HMCN2, OAS1, TARDBP, CTR9, SMAD7, FLT3LG, UPF3B, RRM1, CDKN2B, GUCY1A1, GSK3B, CCT7, EDN3

Column: 41467_2020_15126_MOESM7_ESM.xlsx-GF_vs_Am-Unnamed_23
Caption: enriched, as well as posttranslational modifications important for epithelial integrity. (Fig. 3a–c, Supplementary Data **4**)  Supplementary Data 4
Genes (20): FNIP1, TIMP3, FLT3LG, CHFR, WBP11, AQP8, FARP2, LNPEP, EDN3, FGFR2, ERP29, PBX1, EPHB3, HIF1A, PIGR, HSPA9, SMAD7, CEBPD, ST14, APOL6

Column: 41467_2020_15126_MOESM7_ESM.xlsx-GF_vs_Am-Unnamed_24
Caption: enriched, as well as posttranslational modifications important for epithelial integrity. (Fig. 3a–c, Supplementary Data **4**)  Supplementary Data 4
Genes (21): PKD1, CDC73, ERO1B, LPIN3, SMARCAD1, CHGA, HSPA9, FHDC1, EIF4G2, FBXW7, TARDBP, PIK3C2A, AQP8, YTHDC1, ARAP2, CEP350, TOMM7, HUWE1, GRB10, CHFR, EXOC1

Column: 41467_2020_15126_MOESM7_ESM.xlsx-GF_vs_Am-Unnamed_25
Caption: enriched, as well as posttranslational modifications important for epithelial integrity. (Fig. 3a–c, Supplementary Data **4**)  Supplementary Data 4
Genes (22): ZMAT2, FARP2, TLR2, ERCC3, ARAP2, PPP1R15A, PKD1, IDO1, CLCN3, FLNB, HIF1A, ARF3, EXOC3, LRIG3, CHGA, CEBPD, CHFR, INTS13, TIMP3, GSK3B, FGFR2, HUWE1

Column: 41467_2020_15126_MOESM7_ESM.xlsx-GF_vs_Am-Unnamed_26
Caption: enriched, as well as posttranslational modifications important for epithelial integrity. (Fig. 3a–c, Supplementary Data **4**)  Supplementary Data 4
Genes (20): TRIP12, FGFR2, TNXB, ERP29, MAP3K14, CHGA, ARFGEF1, PTPRJ, TOMM7, HUWE1, FLOT1, IDUA, CLCN3, COL6A3, HIF1A, ARF3, IRS2, FHDC1, PLSCR1, IFNGR1

Column: 41467_2020_15126_MOESM7_ESM.xlsx-GF_vs_Am-Unnamed_27
Caption: enriched, as well as posttranslational modifications important for epithelial integrity. (Fig. 3a–c, Supplementary Data **4**)  Supplementary Data 4
Genes (19): PPP1R15A, HSPA9, DCHS1, FNIP1, ARFGEF1, ARHGAP27, FLNB, FHDC1, JMY, CPEB4, FBXW7, IFNGR1, RAB27A, MED13, CSPG4, IL1RN, IDUA, UBE2D3, GPS2

Column: 41467_2020_15126_MOESM7_ESM.xlsx-GF_vs_Am-Unnamed_28
Caption: enriched, as well as posttranslational modifications important for epithelial integrity. (Fig. 3a–c, Supplementary Data **4**)  Supplementary Data 4
Genes (20): IL1RN, HUWE1, IFNGR1, GSK3B, MET, PRKD3, RELB, IRS2, ARHGAP42, TRIP12, FLNB, CSPG4, FGFR2, GRB10, UBE2Z, ARHGAP27, DDX10, FLOT1, KMT2E, CYP2J2

Column: 41467_2020_15126_MOESM7_ESM.xlsx-GF_vs_Am-Unnamed_29
Caption: enriched, as well as posttranslational modifications important for epithelial integrity. (Fig. 3a–c, Supplementary Data **4**)  Supplementary Data 4
Genes (20): ARHGAP42, MAP3K14, CTH, NRBF2, MAP3K20, FLT3LG, RBP1, EPHB3, SMAD7, UBE2D3, HIF1A, CTR9, LARS2, UBXN1, GSK3B, ARHGEF16, IGBP1, DMBT1, FLOT1, IL34

Column: 41467_2020_15126_MOESM7_ESM.xlsx-GF_vs_Am-Unnamed_30
Caption: enriched, as well as posttranslational modifications important for epithelial integrity. (Fig. 3a–c, Supplementary Data **4**)  Supplementary Data 4
Genes (19): FBXW7, FNIP1, OAS1, IL1RN, CYP2J2, UBE2Z, IVNS1ABP, ST14, HIF1A, ARID2, MAT2A, HOOK2, CWC15, LNPEP, SCD, ARHGEF16, MET, DSG2, FLT3LG

Column: 41467_2020_15126_MOESM7_ESM.xlsx-GF_vs_Am-Unnamed_31
Caption: enriched, as well as posttranslational modifications important for epithelial integrity. (Fig. 3a–c, Supplementary Data **4**)  Supplementary Data 4
Genes (19): LNPEP, HOOK2, TIMP3, LRIG3, BPNT2, GPS2, ARID5B, NCOR1, IDUA, CYP2J2, FNIP1, EDN3, GSK3B, UBXN1, MED6, ARID2, FGFR2, OGN, DSG2

Column: 41467_2020_15126_MOESM7_ESM.xlsx-GF_vs_Am-Unnamed_32
Caption: enriched, as well as posttranslational modifications important for epithelial integrity. (Fig. 3a–c, Supplementary Data **4**)  Supplementary Data 4
Genes (16): NPAT, FLT3LG, DSG2, KMT2E, TLR2, HSPA9, INTS13, EFNA3, PBX1, GSK3B, ARID5B, SLC2A1, ARRDC4, MAP3K14, HOOK2, MINK1

Column: 41467_2020_15126_MOESM7_ESM.xlsx-GF_vs_Am-Unnamed_33
Caption: enriched, as well as posttranslational modifications important for epithelial integrity. (Fig. 3a–c, Supplementary Data **4**)  Supplementary Data 4
Genes (18): EFNA3, HIF1A, STARD10, MYO5B, IDUA, FNIP1, DYNLT1, PFKP, LGR4, ASCC3, MTERF4, ITGA1, VWF, EIF3A, PKD1, GTF3C6, ARPC2, MAP3K20

Column: 41467_2020_15126_MOESM7_ESM.xlsx-GF_vs_Am-Unnamed_34
Caption: enriched, as well as posttranslational modifications important for epithelial integrity. (Fig. 3a–c, Supplementary Data **4**)  Supplementary Data 4
Genes (15): EPHB3, PLSCR1, ARRDC4, MYLK, EIF3A, HOOK2, EFNA3, HIF1A, ATF3, FRYL, TARDBP, JAKMIP1, IL1RN, MED6, PIGY

Column: 41467_2020_15126_MOESM7_ESM.xlsx-GF_vs_Am-Unnamed_35
Caption: enriched, as well as posttranslational modifications important for epithelial integrity. (Fig. 3a–c, Supplementary Data **4**)  Supplementary Data 4
Genes (17): ASCC3, IRS2, PIK3C2A, ITGA1, EIF3A, IDO1, EIF4G2, JMY, PNN, MAP3K14, ATF7IP, HIVEP1, TLR2, FBXW7, GSK3B, MET, NFAT5

Column: 41467_2020_15126_MOESM7_ESM.xlsx-GF_vs_Am-Unnamed_36
Caption: enriched, as well as posttranslational modifications important for epithelial integrity. (Fig. 3a–c, Supplementary Data **4**)  Supplementary Data 4
Genes (16): PPP1R15A, KCNK1, JMY, NSD1, MIDEAS, USF1, ATF3, MINK1, FGFR2, IGBP1, MET, PKD1, GTPBP2, EIF6, IDUA, ATP11A

Column: 41467_2020_15126_MOESM7_ESM.xlsx-GF_vs_Am-Unnamed_37
Caption: enriched, as well as posttranslational modifications important for epithelial integrity. (Fig. 3a–c, Supplementary Data **4**)  Supplementary Data 4
Genes (18): IL1RN, PBX1, PPP2CA, MNS1, MAP3K20, PLXNB2, PLA2G15, HIF1A, ERCC3, ATF7IP, FLNB, IFNGR1, EPHB3, ZBTB20, LGR4, ATP2B4, MIDEAS, NDUFB7

Column: 41467_2020_15126_MOESM7_ESM.xlsx-GF_vs_Am-Unnamed_38
Caption: enriched, as well as posttranslational modifications important for epithelial integrity. (Fig. 3a–c, Supplementary Data **4**)  Supplementary Data 4
Genes (17): IL1RN, FBXW7, IVNS1ABP, NFAT5, PRKD3, PIK3C2A, OAS1, EPHB3, FARP2, PPP2CA, LNPEP, FLOT1, B3GALT2, MET, ATP11A, PLA2G3, HIVEP1

Column: 41467_2020_15126_MOESM7_ESM.xlsx-GF_vs_Am-Unnamed_39
Caption: enriched, as well as posttranslational modifications important for epithelial integrity. (Fig. 3a–c, Supplementary Data **4**)  Supplementary Data 4
Genes (18): MINK1, PLSCR1, ATP2B4, PRKRIP1, PKD1, RBM5, FLT3LG, HUWE1, FBXW7, FARP2, IL34, PGRMC2, NFIB, MET, FGFR2, JMJD1C, MAP3K14, BBX

Column: 41467_2020_15126_MOESM7_ESM.xlsx-GF_vs_Am-Unnamed_40
Caption: enriched, as well as posttranslational modifications important for epithelial integrity. (Fig. 3a–c, Supplementary Data **4**)  Supplementary Data 4
Genes (18): PTPRJ, FLNB, PLA2G15, RELB, GCNT2, PIGR, INTS13, MINK1, MNS1, JMY, PPP1R15A, FGFR2, NR5A2, FBXW7, MED13, B3GALT2, IDO1, BCHE

Column: 41467_2020_15126_MOESM7_ESM.xlsx-GF_vs_Am-Unnamed_41
Caption: enriched, as well as posttranslational modifications important for epithelial integrity. (Fig. 3a–c, Supplementary Data **4**)  Supplementary Data 4
Genes (18): MYLK, IRS2, BBX, NSD1, GSK3B, PRKD3, PIGY, RNF43, MNS1, FLNB, IFNGR1, MET, FGFR2, KMT2E, PPP2CA, RRM1, BCL9, FLT3LG

Column: 41467_2020_15126_MOESM7_ESM.xlsx-GF_vs_Am-Unnamed_42
Caption: enriched, as well as posttranslational modifications important for epithelial integrity. (Fig. 3a–c, Supplementary Data **4**)  Supplementary Data 4
Genes (15): PBX1, LGR4, FLOT1, ITGA1, IL1RN, PKD1, RAB27A, MYO5B, FNIP1, GUCY1A1, BCHE, MLX, FLNB, PTPRJ, BMP3

Column: 41467_2020_15126_MOESM7_ESM.xlsx-GF_vs_Am-Unnamed_43
Caption: enriched, as well as posttranslational modifications important for epithelial integrity. (Fig. 3a–c, Supplementary Data **4**)  Supplementary Data 4
Genes (16): SMAD7, FLOT1, SLC20A1, IRS2, MUC2, RRM1, HDLBP, GPS2, RUFY1, FLT3LG, BMPR2, NECTIN2, MAP3K14, BCL9, PPP1R15A, JAKMIP1

Column: 41467_2020_15126_MOESM7_ESM.xlsx-GF_vs_Am-Unnamed_44
Caption: enriched, as well as posttranslational modifications important for epithelial integrity. (Fig. 3a–c, Supplementary Data **4**)  Supplementary Data 4
Genes (16): FLT3LG, BMP3, JMY, SYN3, GRB10, GPS2, PRPF38A, MED13, MYO5B, PELO, NFAT5, SMAD7, HIF1A, SCD, IVNS1ABP, BTBD7

Column: 41467_2020_15126_MOESM7_ESM.xlsx-GF_vs_Am-Unnamed_45
Caption: enriched, as well as posttranslational modifications important for epithelial integrity. (Fig. 3a–c, Supplementary Data **4**)  Supplementary Data 4
Genes (15): MED6, NR5A2, JMJD1C, HUWE1, BMPR2, PTPRJ, GPS2, GSK3B, SETD2, PKD1, CALML4, NECTIN2, NFIB, LGR4, TARDBP

Column: 41467_2020_15126_MOESM7_ESM.xlsx-GF_vs_Am-Unnamed_46
Caption: enriched, as well as posttranslational modifications important for epithelial integrity. (Fig. 3a–c, Supplementary Data **4**)  Supplementary Data 4
Genes (18): GSK3B, PBX1, KMT2E, PLXNB2, BTBD7, IDO1, RAB13, TARDBP, LNPEP, HIF1A, MET, NFAT5, TP53RK, PIK3C2A, SLC2A1, CBLC, GUCY1A1, SLC20A1

Column: 41467_2020_15126_MOESM7_ESM.xlsx-GF_vs_Am-Unnamed_47
Caption: enriched, as well as posttranslational modifications important for epithelial integrity. (Fig. 3a–c, Supplementary Data **4**)  Supplementary Data 4
Genes (15): TLR2, C19orf25, HUWE1, RAB31, PKD1, PIGR, HIF1A, CCDC106, IFNGR1, MGA, NFIB, LGR4, SLC2A1, STARD10, PPP2CA

Column: 41467_2020_15126_MOESM7_ESM.xlsx-GF_vs_Am-Unnamed_48
Caption: enriched, as well as posttranslational modifications important for epithelial integrity. (Fig. 3a–c, Supplementary Data **4**)  Supplementary Data 4
Genes (17): PLA2G3, LMBRD2, PTPRJ, HSPA9, TRIM33, SLC6A6, IDO1, MLX, PIK3C2A, STK40, PBX1, RBM5, HUWE1, MAP3K14, CALML4, IGBP1, ODAD1

Column: 41467_2020_15126_MOESM7_ESM.xlsx-GF_vs_Am-Unnamed_49
Caption: enriched, as well as posttranslational modifications important for epithelial integrity. (Fig. 3a–c, Supplementary Data **4**)  Supplementary Data 4
Genes (17): RBP1, TRIP12, PLEKHA7, CCDC12, TRIM39, CBLC, LRIG3, RELB, SMAD7, TARDBP, HUWE1, IL1RN, IDO1, IFNGR1, PIK3C2A, MAP3K20, PKD1

Column: 41467_2020_15126_MOESM7_ESM.xlsx-GF_vs_Am-Unnamed_50
Caption: enriched, as well as posttranslational modifications important for epithelial integrity. (Fig. 3a–c, Supplementary Data **4**)  Supplementary Data 4
Genes (17): MED6, MAP3K14, NCOR1, IFNGR1, CCDC106, TLR2, IL34, IDO1, PLSCR1, RNF150, PLXNB2, UBE2D3, PKD1, SPTBN1, RELB, CCDC6, IGBP1

Column: 41467_2020_15126_MOESM7_ESM.xlsx-GF_vs_Am-Unnamed_51
Caption: enriched, as well as posttranslational modifications important for epithelial integrity. (Fig. 3a–c, Supplementary Data **4**)  Supplementary Data 4
Genes (17): CCDC66, IL1RN, PPP2CA, REV3L, TIMP3, IGBP1, IQSEC1, UBE2Z, RPS14, MET, ODAD1, NFAT5, PPP1R15A, IFNGR1, WAPL, USF1, PLA2G3

Column: 41467_2020_15126_MOESM7_ESM.xlsx-GF_vs_Am-Unnamed_52
Caption: enriched, as well as posttranslational modifications important for epithelial integrity. (Fig. 3a–c, Supplementary Data **4**)  Supplementary Data 4
Genes (16): ZBTB20, MINK1, SATB2, IL34, PQBP1, CCDC12, IL1RN, RPS23, PLSCR1, PRKD3, UBOX5, MGA, NFIB, IRS2, CCM2, TLR2

Column: 41467_2020_15126_MOESM7_ESM.xlsx-GF_vs_Am-Unnamed_53
Caption: enriched, as well as posttranslational modifications important for epithelial integrity. (Fig. 3a–c, Supplementary Data **4**)  Supplementary Data 4
Genes (14): ITGA1, IL34, NOC2L, IRS2, MYO5B, CCDC6, MNS1, ZBTB33, CCNL2, UBXN1, RAB12, RRM1, SCD, PLXNB2

Column: 41467_2020_15126_MOESM7_ESM.xlsx-GF_vs_Am-Unnamed_54
Caption: enriched, as well as posttranslational modifications important for epithelial integrity. (Fig. 3a–c, Supplementary Data **4**)  Supplementary Data 4
Genes (16): CCT7, PTPRJ, UHRF1, CCDC66, VWF, IRS2, SETD2, RAB13, MYLK, ZNF830, IVNS1ABP, NPAT, PPP2CA, SAP30BP, ITGA1, NCOR1

Column: 41467_2020_15126_MOESM7_ESM.xlsx-GF_vs_Am-Unnamed_55
Caption: enriched, as well as posttranslational modifications important for epithelial integrity. (Fig. 3a–c, Supplementary Data **4**)  Supplementary Data 4
Genes (14): NR5A2, RAB27A, IVNS1ABP, SLC20A1, ITGA1, NFAT5, CD72, JMY, PQBP1, RAB13, CCM2, MYO5B, JMJD1C, VWF

Column: 41467_2020_15126_MOESM7_ESM.xlsx-GF_vs_Am-Unnamed_56
Caption: enriched, as well as posttranslational modifications important for epithelial integrity. (Fig. 3a–c, Supplementary Data **4**)  Supplementary Data 4
Genes (13): CCNI, JMJD1C, CDC37L1, NFIB, WNK1, NRBF2, JMY, RAB27A, PTPRJ, RBP1, SLC2A1, LGR4, NECTIN2
